Source: Rummagene, which extracts columns of genes from supplementary tables. Genes are given as human symbols even where the study used another organism, and not in the table's order.

Genes (11): C2, IFNG, IL21, IRF5, ITGAM, MAN2B1, MBL2, MECP2, PTPN22, PXK, STAT4
Column: v1.xml-Table_2-Gene

Genes (8): HLA-DRB1, PADI4, PDCD1, PTPN22, RUNX1, SLC22A4, STAT4, TNFRSF1B
Column: v1.xml-Table_3-Gene_region

Genes (6): APOE, CD24, CD58, IL2RA, IL7R, TNF
Column: v1.xml-Table_4-Gene

Genes (6): CTLA4, IFIH1, IL2RA, INS, PTPN2, PTPN22
Column: v1.xml-Table_5-Gene

Paper: PMC2819418
